Paper: PMC9236907
Gene lists read by software from the paper's tables and supplementary files (Rummagene). Names were converted to human gene symbols, whatever the organism studied; row order is not kept.

Column: 42255_2022_582_MOESM7_ESM.xlsx-cCAFcNF_acetylome-Gene_names
Caption: CAFs (Fig. 1e), we measured the total proteome of cCAFs and cNFs (Supplementary Data **5**)  Acetylome and total proteome of mammary cCAF and cNF
Genes (349): VAPA, DOCK7, CTNNA1, XRCC6, ATP5F1C, AHNAK, RPS27A, INTS4, ZNF668, FAU, TXNRD2, H1-2, UGDH, GLUD1, HNRNPK, RAPH1, NCOA2, ACTN4, RPS9, ATP5F1B, HNRNPAB, CALD1, WDR75, S100A6, TPI1, MYH9, TKT, ECHS1, PPIL2, CFL1, SCP2, PDIA3, HMGN2, CNN2, P4HB, SERPINE2, SIN3A, RTCB, SPTBN1, RPS3, HNRNPC, SLC25A24, PUF60, RPS17, VDAC3, FEN1, BAZ1B, WDR33, CANX, TPT1, SYNRG, MTHFD2, GLS, ZNF22, RPL14, PTBP1, JADE2, TPM4, GSN, ANXA5, NUP153, CCT6A, ANXA6, RPL24, ITGB1, YARS1, TLE4, NT5E, TALDO1, PHF5A, MRPL47, CALU, HMGN4, SPIN1, SARS2, ACAT1, EEF1G, DBI, RBBP4, MYC, BCL9L, RPL4, ZYX, HSP90B1, SSBP4, COL1A1, VDAC2, SLC25A5, HSPA9, HNRNPA1, ANLN, FSCN1, GAPDH, H1-0, H2BC14, NIPBL, KMT2C, SON, PDAP1, YWHAE, SPCS2, EIF4A1, SOD2, HDLBP, ATP5IF1, HIBCH, BRPF3, H2BC18, CAPZA2, ETS1, DDX24, SUCLA2, UQCRC2, ATXN7L1, RPL10A, RPL6, MSN, IDH2, CAVIN3, G6PD, RPL26, UBA52, ANXA1, PTGES3, BTF3, ATAD3A, FASN, PSMB3, PLEC, PLS3, LMNB1, RPL18A, TAGLN, SMC3, AHCY, HNRNPM, PFN1, WDR1, PTMA, OXCT1, HINT1, DAP, H2AJ, DDAH2, SERPINH1, ALDOA, ETFA, RPS5, RPL31, CAPZB, CLIC4, RPS18, IGBP1, TLN1, RPL30, EEF2, GART, PRPF40A, SUPT16H, HSPE1, LGALS1, RPS25, ALKBH5, HMGB1, TCP1, S100A10, YWHAZ, PRPF40B, HADHB, PSMA6, TCOF1, GOT2, AASS, FLNA, ZFR, SNRNP40, PRDX1, HSD17B4, EEF1D, RPL35, ACAA2, H2BC13, NAT10, BRD8, PSMC6, KHDRBS3, PCNA, H1-5, TPM1, MEAF6, HMGN1, RPL37A, CREBBP, PDS5B, ING4, POP1, ACOT9, STMN1, ACOX1, ACTR3, LASP1, ATP5PD, CAP1, RACK1, HSPA5, RPL7A, PLIN3, LMNB2, MYH10, HADHA, CKAP4, ACTN1, H4C1, LMNA, THBS1, MRPS9, UBN2, TSSC4, NONO, PCNP, FTSJ3, PHF2, SLTM, DPY30, COPB2, RPS6, RPL5, PYCR1, KPNB1, RAB5C, FIP1L1, TBC1D24, MTIF2, NPM1, PDHA1, PRR12, NUDT21, HSPB1, NNMT, ENO1, NCOR1, HMGCL, SERPINE1, ACTR2, NUCLEOLIN, VDAC1, ATP5MK, SFPQ, HNRNPA2B1, CLTA, RPL37, ENAH, LDHA, RAN, KMT2D, TUBB, PALM2AKAP2, ADSL, MDH2, IGFBP5, ECHDC1, HYPK, BLVRA, HSPA8, FBL, MDH1, RPL11, HMGA1, ACADM, SET, CALR, DYNC1H1, PDIA6, TUBB3, CAVIN1, GSTO1, VIM, ATOX1, NAA50, RPS7, SUB1, NAA30, H3-7, S100A11, H2BC5, BRIX1, DBNL, SP100, NACA, PTMS, PGK1, PFKP, CTTN, RPL9, TPR, CCT8, TGFBI, EP300, CLIC1, ATP5F1A, HNRNPU, TXN, MAML1, DLD, H2BC3, ATP5PB, GSTK1, CYB5R3, ATP5PO, PITRM1, DSTN, XRCC5, RPL27A, HSPD1, PPIA, PKM, ATXN7, TMSB4X, SHMT2, GDI2, TLN2, EAF1, RBMX, CCT4, RNF40, HSD17B12, NCOR2, RPS4X, RPS3A, ARPC2, CLTC, RPS8, ATP5F1E, RPL27, RPS11, SAP130, TUBB4B, FN1, H1-4, FH, PDLIM2, SLC25A6, RSF1, RPS23, SND1, PSAT1, ZC3H18, ACSS2, NOLC1

Column: 42255_2022_582_MOESM11_ESM.xlsx-Figure_1b-cp_GeneName; 42255_2022_582_MOESM4_ESM.xlsx-Proline_count_cCAF_ECM-GeneName
Caption: in culture8 showed that collagen contributes over 30% of the total ECM, and that COL1**2**  Ranking of proteins identified in the proteome of SDS soluble cCAF ECM
Genes (1821): OTUB1, MRPS11, EMC8, TNFRSF11B, PAPOLA, F13A1, RPL26, SIGMAR1, ETFA, VCP, CDH4, MRPL17, POR, TAGLN2, GLG1, TFRC, MMP19, EMC2, RPL5, COPE, TRIP12, MFAP5, NDUFB3, THSD4, S100A11, MANBAL, GAR1, SLC25A40, LAMP1, MSMO1, EIF6, PTRH2, BMPER, STX7, RPL7, NT5E, SPTBN5, PPIB, RPL4, HM13, GSTM3, G3BP2, PPM1G, NCKAP1, RPS17, AP3D1, ZRANB2, SOAT1, TFAM, PFN2, RSL1D1, SNX18, SP140L, ITPA, DDOST, ZNF512, MAPRE2, PPP6C, APOL2, STX4, PPIG, FGF2, MAIP1, OSTC, MICAL2, ARL1, DHX15, PSMC3, AKAP10, COL6A3, PLK4, PIGT, DLST, LOXL4, SLC35B2, C1QBP, ANPEP, DNAJB2, CTSD, CDC42BPB, YARS1, TEP1, PDLIM5, EMC3, SLC25A12, MYH14, PMVK, COPS5, DSP, RPL27A, ADAMTS1, ELN, TLN1, S100A13, ITM2B, LETM1, CNP, DPT, LRP8, S100A10, RPS15, FKBP8, CBX5, ATP10D, SLC2A1, NUP155, APRT, COLEC12, NME3, RACGAP1, NPM1, HRAS, SEC24B, DUSP23, GAA, LUZP1, SH3GLB1, RAB14, HSPA8, STX16, CDK5, SNRPD1, PLAC9, ATP6V1A, OSBPL8, RCN1, COL10A1, POLR2C, OCIAD1, NUP107, G6PD, CYB5A, SSBP1, SH3GLB2, INA, VPS35, RALA, DPYSL2, CDC23, RPL37, TMED9, EHD2, NNT, CD59, EIF4A3, ACSL4, PBLD, SPTLC1, NOL11, TERT, NCS1, AHCY, AGPAT5, MRPL20, DCAKD, WLS, RPL18A, SRPRA, AHCTF1, STUB1, SSR4, MAP7D1, PPT1, SYNJ2BP, MRPL13, EPN2, YKT6, SLC25A6, RAB27A, TP53I11, RHOA, ARHGAP1, QNG1, PDHB, PTTG1IP, LYPLAL1, SAMHD1, TBL3, SAR1B, AFG2B, SF3B1, PTGIS, SEMA3C, GSDME, RHOC, MYD88, MPRIP, RFTN1, ARF4, MYBBP1A, TMEM97, AKAP9, RBM28, ITGA5, KTN1, SRSF3, CLIC1, CDH13, DCXR, RIT1, NBAS, LRRC59, EBP, VPS26B, ARMCX2, KPNA4, LOXL3, RSU1, LEMD2, SEC61B, SRPRB, RPL23, PCNA, RAN, CNOT12, TMEM33, RPL11, MATR3, IL4I1, RDH11, COMMD2, COMTD1, TRIM28, DTYMK, NDUFB5, RAB2B, DMD, GALK1, RNPS1, DSTN, AP2B1, DTX3L, TALDO1, NID1, ZDHHC13, PRPF6, DECR2, HMCN1, SF3A3, SNTB2, HDAC2, TEKT1, DYNC1I2, USP14, VKORC1, EMC10, SLC25A13, CUL1, NLRX1, NSF, VARS1, DNAJC11, SFXN3, RPP30, VKORC1L1, MT-ND5, MRPL37, NIP7, RPS25, SEC22B, GNB4, AGK, BLVRA, NEK7, PSMB4, EXOC2, OAS3, MRPL24, GGH, SMC1A, MRPL23, RAB13, UACA, CPXM2, SLC25A32, TRIM4, RAE1, KDELR3, MRPL4, NDUFS5, CYBC1, TRRAP, RPL28, ATP5MG, TKT, PDE4DIP, RUVBL2, CAVIN2, MOXD1, PFN1, SNAP23, DLD, FLNC, PTDSS1, YIF1A, RPL18, EIF2B2, TST, KARS1, RPL27, CYFIP1, RBM23, MYL12B, MRPS23, LTBP2, MACROH2A2, JARID2, RBM8A, RPS24, MYO18A, TRAM1, MT-ND2, SLC66A2, ARL6IP4, ACIN1, GLT8D1, DDX10, AIMP2, RPS16, NOL9, LPCAT3, RPS3, MYO1B, RTCA, RHOT1, SCFD2, TMEM201, RPS13, MTHFD1L, CNOT1, ATIC, COL12A1, MT-CO3, SLC16A3, FBLN1, VTA1, DDX42, GSTK1, FYTTD1, CCT7, AFG3L2, NUP37, RUVBL1, CIAO2B, UTP15, NAT14, TRIP13, CCDC47, TOR1B, ARHGEF2, PNO1, ERLIN2, PSMD3, TMEM41B, MTX2, COX5A, BASP1, ARPC2, PARP14, GSTO1, IPO5, SERPINE2, MYO9B, CCT8, ELOC, TMED10, ISG15, LGALSL, MRPL12, DHX30, DDX21, THOC6, SUGP2, LARS1, RECQL, NDUFB4, SLIRP, GPX1, EXOG, NDUFB6, EMP3, IPO9, SUCLG1, PALLD, ERC1, SRP54, SMARCA2, QSOX1, ALYREF, DIMT1, WNT5B, CSRP1, GYS1, NCAPD2, GPC6, SRRM1, HSPG2, FADD, CCNY, EXOC3, VPS26A, NDUFA6, SUN1, SUMO1, RPS20, DDX17, FOCAD, NDUFA10, TGFBI, WDR75, NEO1, FSCN1, PGRMC1, DNAJB11, RRAS2, PSMC5, IGSF8, ABCF1, GMPPA, TCP1, SFXN1, NDUFV2, SELENON, OXA1L, ACTR2, NDUFAF4, RRAS, EEF1E1, SLC25A24, LAMA4, LAS1L, PRR14L, POLR2B, CALHM2, ITGB1, TARDBP, H1-10, ABCD3, CCN1, PTPRS, MMS19, KCNN4, MRPS34, MAPK1, SSR1, VPS28, PSMD11, EXOSC4, FIS1, EFEMP2, THEM6, CCDC80, CARD19, BAZ1B, SDCBP, SRI, CPNE2, SMARCA1, PDLIM4, CSNK1G1, RAB12, MXRA8, SF3B6, VAPA, GNG12, TGFB2, NUP205, BAX, CISD1, NAGK, SEC11A, YIPF4, PPP1R12A, COL6A2, CCT5, LYPLA2, COL18A1, RAB1A, EIF3F, UQCC3, DIDO1, NDUFV3, SUN2, SLC35B3, PPP1CA, DOCK7, PSMA6, ERI1, ORMDL1, ECM1, MAP4K4, TUBB3, RAB5A, PIGS, EIF2B4, EPRS1, CFL2, VTI1B, NUP62, EXOC5, ERLIN1, HSD17B12, PELO, MRPL34, RRS1, ATP1B3, AUP1, BCLAF1, UBA1, SNRPA, UQCRC1, ADAMTSL1, NDUFS4, WDR1, AAAS, ERH, ARPC1A, GFPT1, HMGN1, EIF3G, MACROH2A1, GOLIM4, AKT1, ARPC1B, TMEM126A, HTRA1, RPL35A, TMEM165, RELN, S100A4, ARF6, TBC1D15, SLC30A9, CHCHD6, COL5A3, SLC25A1, VPS51, PTPMT1, SNX8, DEK, ACTR1A, NOP16, NAP1L1, GLT8D2, NUCB1, DNAJA3, EIF3A, TGFB1, KRT2, P3H3, HSPA9, RUSF1, CCN2, CENPA, PEA15, RPS3A, RPP25L, TOR1A, MAP1B, TRPM4, ANXA4, NRP1, YWHAE, HMOX2, FUBP3, DHCR24, NUDT16L1, MBOAT7, RPL13, SCRN1, PARP9, TMOD2, IARS2, PDCD6IP, PSMB6, MEGF6, CDK1, AP3B1, MRS2, ETFB, VPS26C, HSPA5, CDH11, RTN4, PSIP1, TCHH, THBS2, YBX1, CBR1, POLR2E, PSMA2, ITGAV, DBN1, DDX18, SSRP1, RAB5B, EIF2B3, SLC75A1, GPX8, RPL32, MTAP, B4GALT7, SLIT2, MOGS, PKD2, MTX3, SNRPD2, CD55, RACK1, MRPL21, FTSJ3, MRPL3, ARHGEF40, PRNP, FTH1, SPCS3, MRPS31, HUWE1, ADRM1, C3, CUL4B, DKC1, CBX1, VAMP7, RPS28, EXOC1, MRPL14, CD109, HDLBP, RIC8A, GNB2, CPNE1, MAGOHB, CEBPZ, RPL12, PPP1CB, STOML2, IGSF22, BOP1, INTS1, DERL1, APOOL, RPL36AL, THOC2, CS, SCFD1, TBCD, AEBP1, MYO6, CRYAB, BANF1, NUP93, COX7A2, ALDH1L2, SNX4, RPS27L, SLC25A5, IKBKB, SNED1, KDELR2, NAA15, NFIX, TOMM40L, CHTOP, RPL30, STAT1, NDUFB7, TRA2A, ATP5PD, UQCRB, MRPL47, RPSA, HNRNPU, MT-ATP6, YIF1B, SLC25A3, CTTN, SIN3A, ITGA11, COL1A2, PCID2, CAND1, CTSA, TAP1, PSMD12, U2AF2, SUPT16H, NDUFS6, MFAP2, FGF5, EIF2B1, ABCF2, FASN, RHEB, SAR1A, TMED1, COL15A1, DDB1, MYADM, VDAC1, TMED4, MAVS, DDRGK1, RETSAT, CALHM5, P4HA2, PSMB8, FLOT2, ARHGEF5, NCBP2AS2, RAB22A, MAP1A, TMBIM6, AIG1, MGP, PSMD5, COPA, HS2ST1, IQGAP1, FBLN2, ATP2C1, TM9SF1, MRPS7, CYC1, NPTN, GPX4, H3C15, CAP1, EIF4A1, RPL31, PLOD2, POLR2H, CAPZA1, MRPS35, DNM2, RTCB, SYNE1, ACSL1, C1QTNF6, NSUN2, TNS1, SACM1L, H1-3, EIF3M, CAPN5, PLEC, IKBIP, HNRNPH3, TIMMDC1, GSTP1, ABI3BP, MGST1, TOMM22, SRSF9, RPLP1, FIBIN, NDUFS8, RPL7A, ETHE1, UTP4, SCO2, RMDN3, EIF4G1, SP100, PRPSAP1, MAGT1, MRPS25, TRAPPC5, CCDC57, RHOG, AKR1D1, LMNB2, RECK, CLU, HADHA, UNC45A, IMP4, PKM, GPX3, GOSR1, HLA-A, ATP5PO, CBX3, CYB5R3, NOC2L, AP3S1, NDUFB8, CMAS, COMMD3, PLOD1, PSMA5, P4HB, KHDRBS3, H2AX, SLC16A1, PURA, WDR43, TOR4A, MCU, MRPL38, CCT6A, CLN6, HNRNPL, SPG21, ILF3, LACTB, TNC, TUBA1C, SERBP1, NUMA1, CENPK, VPS29, MRPS10, ARCN1, SMARCA5, STK39, CD99, FBN1, PES1, ATP5MK, LPGAT1, TNXB, TGFB1I1, PLAU, KRT18, MAN1B1, CFAP20, LIMA1, BZW1, ARMCX1, MT-ND1, PRDX4, MON2, TIMP3, PRPF8, TAGLN, SEC31A, RAB18, AARS1, HADH, PGM3, SLIT3, TUBB4A, MRPS18B, VAPB, C1GALT1, NOC3L, AKR1A1, SNRPE, RARS1, DDX5, EEF1G, NUDT21, TMUB1, FBLN7, ECPAS, WFS1, TPI1, DAD1, KPNA1, CTDNEP1, AIFM1, TMCO1, MRPS21, PSMD14, CENPC, EEF2, EEF1B2, UQCRC2, GTPBP4, GOSR2, TMEM214, COL8A1, TMPO, PARVB, PARK7, BRIX1, PLPP3, TOMM70, SOD3, PARVA, RAB31, NDUFS7, NDUFA2, METRNL, KIAA2013, NOL6, AGRN, ALG5, GJA1, MRPS2, PGLS, LY96, H1-2, LRPAP1, COX15, HSPD1, FGL2, NDUFB9, RAB3B, KPNB1, CHMP3, HAPLN1, SHMT2, NDUFA9, RAP2B, AIMP1, SLC14A1, RPL14, RCL1, APOBEC3C, SRPX2, EMD, KIF5B, FLII, STT3B, PIGG, NDUFS2, TUFM, PTBP1, WASHC5, AP2M1, MRPL22, IARS1, LGALS8, GNA11, SLC35E1, FUT8, SURF4, ANXA6, VCAN, CHP1, ARMCX3, EFEMP1, MEMO1, EIF3B, NTPCR, LMAN1, PIGU, RAC2, BLTP2, COX7A2L, TOR1AIP1, HADHB, CTSB, AP2A1, UBL4A, EIF4G2, PDCD6, NEGR1, UBAP2L, JAGN1, KDSR, FARSA, PLCD3, DHX9, NANS, PKN1, TRADD, APOB, GBF1, CTNNB1, PPP1R9B, ILK, DYNC1H1, ATP6V0A2, PFKP, CACNA2D1, VMA12, SURF1, CSTB, AHSA1, SEC23A, RPL21, TOP2A, RPL22, PNN, MMP14, HIGD1A, RPL10, SERPINH1, SRSF4, TSPO, CAPZB, POLR2G, RPS5, PXDN, ANXA11, MME, PTK7, UTRN, MAGED2, FBN3, NDRG1, PSMB3, CCT3, DPM1, LYN, NLRP3, RFC2, DCTD, RPF2, MRPS5, LMNB1, TRIOBP, CENPP, QKI, ANKFY1, H1-5, RAB23, GOLGA7, PYCR1, NCLN, RPL15, EMC7, WDR12, COL16A1, GNAI3, ME2, RBBP4, CDIPT, ATP6V1H, SMPD4, UFL1, FAU, KRR1, NDUFA13, BAK1, MFAP4, HP1BP3, LRRC17, LNPK, COL4A2, EHD1, GNAQ, PRPF19, OXSR1, FAM193A, CHLSN, RTRAF, MX2, ZCCHC24, CENPV, FBL, MTDH, PDGFRB, RPS15A, AK1, ARMH3, MICU2, CNRIP1, IGFBP7, STING1, OPA3, TMEM14C, DST, PSMB5, NDUFB11, ALDH7A1, SPCS2, SLC2A10, LMNA, GNB1, MRPL11, RPL36, TM9SF2, RPS14, VAT1, CORO1B, GOLT1B, ATP5MF, ARL6, SMCHD1, TUBGCP3, FLNA, NOLC1, S100A6, NOC4L, SLMAP, MYO1E, DBT, IGF2BP3, TMEM161A, UGDH, EMILIN1, RP2, DDX39A, MRPL41, SNU13, MMGT1, EBNA1BP2, NUP133, DGKA, PEX2, TATDN1, ADAMTS2, MRPL9, RAB5C, SYPL1, PTCD3, ATP5F1B, SEC62, LMAN2, HSD17B11, MAK16, CALU, ARL8B, MIMS1, STX5, MRPL15, PSMD2, ARL6IP1, CCDC71L, LAMTOR3, FARP1, COPG1, VASP, RPL23A, RPL10L, HNRNPR, ARHGDIA, RPS27A, SUB1, CLEC11A, TOMM40, FAM180A, ABCC1, GGCX, USO1, NTMT1, RAP2C, UNC93B1, RRP12, EZR, PTX3, LGALS3, HINT3, DYNC1LI1, CDK5RAP3, RPS9, SRSF1, PRKACB, UBR4, MLEC, LOXL2, MT-ND4, RPL10A, HSD17B4, NDUFS1, CTHRC1, YIPF5, SRP72, PGRMC2, KIDINS220, ACSL3, DBNL, NDUFA5, FLOT1, DDX47, ATP6V1F, SMARCC2, BCAP31, SPRYD7, SGPL1, OAS2, TRAM2, SIPA1L1, PDIA3, CKAP5, CYFIP2, CHMP2A, TUBB4B, MTHFD1, HEATR1, RBM39, THY1, CCDC9B, SF3B2, RMDN2, COBLL1, EIF3K, P4HA1, HACD3, PSMF1, SND1, ATP5F1A, DNAJA1, HMOX1, TMX2, TTLL12, HACD2, ELOB, CDS2, HEBP1, IGFBP5, MRPS14, NIPSNAP1, MFGE8, RALY, ACP1, MRPL43, PEX11B, COLGALT1, ADAMTSL4, TEX10, MAP1S, RPL34, MDH2, HBA1, PHKA1, BLVRB, RPL29, DDX39B, CD63, MYL6, SNRPB2, LMAN2L, MRTO4, IFT27, NUCLEOLIN, POLG, PHLDA1, B3GALT6, PSMC1, PSMD13, RPS2, FXR1, ALG2, HNRNPK, PCDHB1, PGAM5, CSE1L, BGN, USE1, NEXN, LOXL1, MX1, CTSC, SLC25A4, RPS6, STX12, PRDX5, HNRNPD, CXCL12, CSNK2A2, EPB41L2, C11orf98, PCOLCE, MSN, DCN, DCD, NUP98, DLAT, SCCPDH, AP3M1, CISD2, WARS1, HSD17B10, TJP1, SKIC8, TMED2, KYAT1, SHC1, FLNB, SRP9, SLC25A19, SNRNP200, PARP1, RNH1, DHCR7, PELP1, DNASE1L1, CNIH4, GSN, SAP18, SLC35F6, KRAS, SRA1, CYB5B, PAPSS1, EIF3I, FAM120A, MPV17, MYH9, RAB34, PYGB, DYNC1LI2, HEXB, GPAA1, PSME1, NDUFB1, PCNT, NOP2, APMAP, COL6A1, HMGA1, KIF2A, YWHAB, IPO7, VDAC3, COX4I1, TM9SF3, NUP43, MRPL49, SYNE2, RPS12, EFTUD2, TRA2B, ITPR3, ADAMTSL5, WDR18, MCUB, LUM, ILF2, VRK2, GOLGB1, FN1, LMF2, SGCD, LDHB, CYBRD1, CARS1, CLTC, PIP4P1, LTBP1, PEX14, TPST1, NONO, TM9SF4, VASN, SRSF7, DNAJC13, PEX3, HNRNPA2B1, ARF5, ACTN4, PSMD7, CD44, PSMB1, PTN, CAPN2, CCDC30, TIMP2, KDELR1, MRPS28, SYNCRIP, NDUFA8, NSA2, MPC2, FAM3C, MRPL19, ESYT1, GET3, RALB, UBXN1, PXMP4, RAB29, NUP153, THRAP3, ANO10, ADSL, PSMD6, MRPL16, GALNT2, PHB2, SLC3A2, ACLY, TRAF6, PSMC2, CSPG4, PDCD11, COPB2, P3H1, MRC2, SRM, GCN1, MTCH2, BAG2, ASPN, SCARB2, STT3A, PA2G4, MEST, CHMP1A, NHP2, TPR, CORO2B, ACO1, ATP6V0A1, RAB10, ARL6IP5, NAT10, RPS8, RPS23, RPS29, PLSCR4, EMC1, RABL3, EXOC4, ENDOD1, PRELP, ARPC5, LAMP2, NDUFV1, SPATS2L, EIF2S1, SRP14, ITGA6, IDUA, SLC25A20, IMP3, POLDIP3, CCDC12, PARP4, BHMT, TCOF1, PRKDC, CENPB, POLR3E, ARL2, TTN, FARSB, SPTBN1, SUCLA2, GXYLT2, PAQR4, EEF1D, BCAP29, CAPZA2, NDUFA12, EHD4, CLTA, SMS, DAP3, SRGAP3, WDR36, ERG28, ACTN1, ACTBL2, INPP5K, RPS7, FHOD1, MUL1, IAH1, MVP, TMX3, SPARC, RPL8, HNRNPC, GDF15, SMG1, ARL3, NQO1, SERPINE1, IGF2BP2, OAT, SCYL1, TPP2, SLC25A11, TMEM11, LRPPRC, CMPK1, TMOD3, TOP2B, B2M, MYL12A, ACADVL, LAMB1, CNN2, ARPC4, ANKH, TPP1, FAP, GPNMB, TOR3A, XPO1, TMEM109, SCRIB, SCPEP1, NDUFS3, PDLIM7, RRP1, TIMP1, MPDU1, DHRS7B, ABHD12, NDUFA11, SLC39A7, SNRPA1, RFC5, QPCTL, SLC30A7, SFPQ, RPS18, HNRNPH1, DPP4, RAB30, DARS1, YWHAH, IGFBP3, QSOX2, MRPL45, PWP1, NPC1, CCDC127, H1-1, RPS11, NUP85, ICMT, MRPS27, ADAR, SLC39A9, ALDH1B1, SRP68, DDX27, HINT1, PAPSS2, SRPX, MTCH1, TUBB6, EDIL3, RPL17, SACS, ZMPSTE24, IDH1, H4C1, RPL26L1, UFM1, CCT2, CUX1, CHST14, ATP5F1D, CENPM, MRPS15, THBS1, ARPC3, PPP2R1A, NES, DECR1, CNOT9, HAX1, MRE11, GLYR1, IDH2, COMMD4, RAB35, FDPS, LAMTOR4, YWHAG, NID2, ATP13A1, CHCHD3, TGM2, TBL2, SELENOT, TMEM70, MRPS22, FMNL3, MRPL2, RSBN1, SNX2, XRCC5, LEMD3, RER1, RPN2, TMED5, SNRPD3, RPS27, PEX10, STAT3, FKBP11, SVIL, GNL3, EPG5, HNRNPUL2, PDS5B, ATP5PB, SQSTM1, CSNK2B, COXFA4, TNPO1, SSR3, KRTCAP2, EXOSC2, CEPT1, ARMC10, UQCRQ, ATP6V0C, FUS, KIF23, PTPN2, CAPN1, ARL8A, C6orf120, UBTF, CAMK2G, PRDX2, NOP10, ATP6V1C1, SAMM50, FAM162A, FEN1, DNAJC10, PHB1, HNRNPA0, TUSC3, CAV2, XPOT, GPC1, HSD3B7, SKP1, MYLK, ATP6V1D, RPL9, RNF213, MGST3, MRPL50, RAB8A, DCTN1, ARL6IP6, P3H4, MRPS26, PDGFRA, CYB5R1, RBM14, MYL6B, SLC67A1, LGALS3BP, BCKDK, GREM1, INF2, GNAI2, ATAD1, GANAB, PAFAH1B2, LGALS1, FAF2, CCT4, SPTAN1, CENPN, MFF, NEB, COL3A1, ESYT2, PYCR3, PFKL, ATP6V0D1, XRCC6, LBR, EFR3A, MRPS9, TXNDC5, ATP6AP1, ALDH18A1, CDK17, GPR107, HNRNPA3, TMEM205, COL5A2, HNRNPH2, TMEM160, SORCS2, ADK, LOX, RIN1, NUDT1, RAB8B, RAB2A, RPS19, GHITM, MCM7, FBLN5, EMC4, IMMT, PREB, RPL7L1, MYL9, PSMD10, GADD45GIP1, TMEM50A, PSMC4, BST1, DOLPP1, MRPL28, TIMM50, CCDC90B, SPR, FIG4, RMND1, PSMC6, PRDX1, COPB1, DERL2, PEX12, RPL19, CALD1, ATP5F1C, DDX60, UTP18, YWHAZ, APEX1, RPL38, VPS4A, FHL2, PIGK, UTP11, HSPB1, ANXA1, CPT1A, COX6A1, RPL6, SPG11, YWHAQ, CAD, PRSS23, LAMTOR2, PODN, ERGIC1, BUB3, PLGRKT, SNX3, DYNC2H1, PPIC, SULF1, NNMT, HEXA, ECH1, ANXA5, AGPAT3, NIFK, GART, ZW10, LAMTOR1, TSLIG3A, ALG3, CALR, TAPBP, CAVIN3, RDH14, VPS25, MAP4, HNRNPM, MRPL44, SKIC2, RNF170, AHNAK2, PRDX6, SLC33A1, NOL7, ASPH, MRPL48, RPN1, UPF1, MT-CO2, RCN3, STOM, ODF2, RAB21, CHPF, MXRA5, DDX23, PHGDH, PNKP, NUP160, CENPH, EIF3E, ATP2B4, COMT, CORO1C, TMEM43, H3-3A, EIF2AK2, FBN2, ACOT9, NOP56, ADAMTS4, PLIN3, PSMD8, CFL1, GALNT5, VDAC2, H1-0, MT-CYB, NRM, PRKRA, SDF2, GLIPR2, PGM1, NOP58, GBE1, RPL35, NDUFB10, PID1, DDX1, SEC63, CTNND1, ARPC5L, CEMIP, BSG, HLA-C, SQOR, CTNNBL1, RABGGTA, TECR, G3BP1, RPL24, CAVIN1, TRIM32, ELOVL1, PCNX3, COX5B, COX6C, ITGB6, TMED3, NMNAT1, NARS1, LIG3, CRTAP, FTL, SYNE3, RAB7A

Column: 42255_2022_582_MOESM11_ESM.xlsx-Figure_1c-HUMAN
Genes (16): COL6A1, COL1A2, COL4A2, COL12A1, COL7A1, COL4A3, COL6A3, COL6A2, COL22A1, COL18A1, COL4A1, COL17A1, COL8A1, COL4A6, COL1A1, COL16A1

Column: 42255_2022_582_MOESM10_ESM.xlsx-kinact_original_psites-Unnamed_0
Caption: PDK2 to be the most de-activated kinase in cCAF (Fig. 7a and Supplementary Data **8**)  Prediction of activated and de-activated kinases in cCAF compared to cNF
Genes (99): PTPRH, TTK, CDK6, PRKCG, PKD2, NEK1, STK24, MAP2K5, NEK2, ACTR2, MAPK7, RPS6KB2, STK3, BCKDK, GRK3, PTPN12, CDK1, MST1, MAP2K1, YES1, FLT1, MAPK8, STK25, PAK4, GRK2, STK11, MAPK10, CLK1, ROCK1, DAPK1, MAPK14, CDK2, PAK3, PRKDC, MAP2K2, MOK, MAP2K3, STK26, MAP4K4, GRK4, RPS6KA6, PAK5, MAPK13, CAMK4, PAK6, PTPN1, RPS6KA3, CLK4, CDK7, CDK5, PRKCA, PRKCB, SLK, PRKAA1, ROCK2, EIF2AK2, SGK1, HIPK1, PTPRO, GRK6, GRK1, PRKAA2, RPS6KA1, DAPK3, GRK7, TLK2, PAK1, PKD1, MAPK9, CLK2, MAPK1, TNIK, MAP2K6, ATM, CSNK1G1, CILK1, MAPK3, PDK2, NEK3, KDR, MAPK12, MAPK11, STK10, GRK5, CAMK2A, PTPN11, RPS6KA2, MAP2K7, MINK1, PTPRJ, CDK4, HIPK2, NLK, CDK3, PAK2, ATR, CAMK2B, MAK, MAP2K4

Column: 42255_2022_582_MOESM14_ESM.xlsx-Figure_3p-gene
Genes (22): POMZP3, COL12A1, FN1, COL4A2, FBN2, EFEMP1, POSTN, INTS14, ABI3BP, LAMB3, DCN, COL1A1, FBLN7, IGFBP4, IGFBP6, SPARC, LAMC2, HSPG2, PXDN, HAPLN1, LTBP2, COL6A3

Column: 42255_2022_582_MOESM2_ESM.xlsx-Antibodies-Antibody
Caption: List of antibodies and primers used in the manuscript
Genes (14): PYCR3, PDK3, PDK2, PDK1, EP300, COL6A1, ALDH18A1, PECAM1, PYCR1, H2BC21, PYCR2, PDK4, GAPDH, PDHA1

Column: 42255_2022_582_MOESM2_ESM.xlsx-Primers-Target
Caption: List of antibodies and primers used in the manuscript
Genes (7): PDK4, PDK3, PDK2, ACTB, COL6A1, COL1A1, PYCR1
